Gene lists read by software from the paper's tables and supplementary files (Rummagene). Names were converted to human gene symbols, whatever the organism studied; row order is not kept.

Genes (41): CCL1, CCL11, CCL13, CCL14, CCL15, CCL16, CCL17, CCL18, CCL19, CCL2, CCL20, CCL21, CCL22, CCL23, CCL24, CCL25, CCL26, CCL27, CCL28, CCL3, CCL4, CCL5, CCL7, CCL8, CX3CL1, CXCL1, CXCL10, CXCL11, CXCL12, CXCL13, CXCL14, CXCL16, CXCL17, CXCL2, CXCL3, CXCL5, CXCL6, CXCL8, CXCL9, PF4, PPBP
Column: 41590_2023_1445_MOESM3_ESM.xlsx-Table_3_Peptides-Supplementary_Table_3_Sequence_of_the_peptides_used_in_this_study; 41590_2023_1445_MOESM14_ESM.xlsx-Extended_Data_Fig_7f-AUC_of_ELISA_showing_chemokine_antibodies_at_month_6_in_no_long_COVID_n_22_and_long_COVID_n_41_groups_from_the_Lugano_cohort; 41590_2023_1445_MOESM8_ESM.xlsx-Extended_Data_Fig_1b-Chemokine_Ab_OD450
Caption: To evaluate chemokine antibodies after COVID-**1**  Supplementary Tables 1–9

Paper: PMC10063443
